Paper: PMC13717179
Source: Rummagene, which extracts columns of genes from supplementary tables. Genes are given as human symbols even where the study used another organism, and not in the table's order.

Column: mmc1.pdf-7-Metabolic_system; mmc1.pdf-8-CYP
Genes (7): CYP2C19, CYP2D6, CYP2B6, CYP2C8, CYP3A4, CYP2C9, CYP1A2
